Paper: PMC8980628
Gene lists read by software from the paper's tables and supplementary files (Rummagene). Names were converted to human gene symbols, whatever the organism studied; row order is not kept.

Column: main.nxml--Tn-mucin_TR_reporters
Genes (11): MUC1 MUC13 MUC17 MUC20 MUC21 MUC22 MUC4 MUC5AC MUC7 SDC3 SELPLG
